Paper: PMC9519434
Source: Rummagene, which extracts columns of genes from supplementary tables. Genes are given as human symbols even where the study used another organism, and not in the table's order.

Column: main.nxml--Scenario
Caption: scenarios were created, divided into two major categories, with twelve violent actions sequences (see **Table 2**)  Violent scenariosHuman-Human Interaction Without ObjectsC1C2C3C4Human-human interaction with objectsC5C6C7C8C9C10C11C12
Genes (8): C12orf57 C2 C3 C4A C5 C6 C7 C9
